Paper: PMC4684874
Gene lists read by software from the paper's tables and supplementary files (Rummagene). Names were converted to human gene symbols, whatever the organism studied; row order is not kept.

Column: MI2015-659018.nxml--Gene
Caption: agcaggcaacaccaggag, and ACTB forward: caaccgcgagaagatgac and reverse: gtccatcacgatgccagt, for normalization as also shown in **Table 1**  Primers designs from Universal ProbeLibraryMUC12MUC16MUC20IL-6IL-8GAPDHRPLP0ACTB
Genes (7): ACTB, GAPDH, IL6, MUC12, MUC16, MUC20, RPLP0
